Paper: PMC7090452
Source: Rummagene, which extracts columns of genes from supplementary tables. Genes are given as human symbols even where the study used another organism, and not in the table's order.

Column: 12033_2013_Article_9730.nxml--Disrupted_host_gene
Caption: functional roles in viral replication against a panel of six viruses (CPV, DFV2, FLU, HRV**1**)  Candidate H/ACA and C/D box small nucleolar RNAs identified in disrupted genes mediating lytic viral infectionAP1G1BAT1C12ORF41EIF3AHSPA8IARSLOC100507303MATR3MonocistronicbMonocistronicNAP1L4PRRC2APRRC2BRAB30RBMXRCC1-SNHG3RPL10RPL17RPL21RPL27ARPL3RPL4RPL7ARPS11RPS12RPS8RPSASNHG1SNHG2TAF1DZNFX1-AS1
Genes (22): HSPA8, TAF1D, RPL3, RPS8, RPL4, RPL17, RPS11, NAP1L4, AP1G1, IARS1, PRRC2A, RPSA, RPL7A, RAB30, RBMX, MATR3, RPL27A, RPS12, EIF3A, RPL10, RPL21, PRRC2B
